Gene lists read by software from the paper's tables and supplementary files (Rummagene). Names were converted to human gene symbols, whatever the organism studied; row order is not kept.

Genes (895): RRP7A DCTN2 FARSA WDR1 NAPA NAA10 SLC39A1 RAD51C CYB5R2 GPKOW TRABD NR2C2AP AVPI1 ZNF593OS DHRS4L2 ACY1 ROGDI ADH5 CDK5 PHF5A ALDH2 PDLIM4 PRPF31 EIF4A1 ECSIT FERMT3 PHGDH CFAP298 DDX56 ARL6IP4 IFT43 UBB TACO1 NUBP1 ERGIC3 TRIR POLR2E GRHPR SLC44A4 FAM3A LYPLA2 FBXO2 WARS1 ERCC1 DDIT4 MAGEA6 RHOC ATG4D PPIE SPATC1L CIRBP TRAPPC3 CDT1 SPR ECH1 CRYBA4 VDAC3 ADSL FH ZNF749 RNPEP CATSPERZ TBCC SH2D2A MRPL17 DHDH HNRNPA2B1 AHSA1 ESS2 FDX2 CCT3 PCMT1 BATF SLC25A10 CNPY3 YIF1A MRFAP1L1 SNRPA MAGOHB PHPT1 CYB5R1 SULT1A1 ERI3 STX10 TBCB COMMD3 HSPBP1 ABT1 MRPS22 RCE1 MCM2 H4C11 NECAP2 NUDT8 PLIN2 PEX16 DES BLVRA TNFSF9 CPA5 ATP6V1H ANKRD37 RAB24 MYOM2 TIMM13 C19orf81 STMN3 ENDOG MIF4GD GATA1 H1-2 ATP13A2 CAP1 AMACR ARF5 NME3 EXOSC4 GPR108 MCM7 AURKB GATD3 B3GAT3 INKA1 EMD UBE2S PLSCR3 SLC35A2 ZFAND2A SAE1 EIPR1 RUVBL2 PEX7 BRIX1 CDK2 EIF3G HPS1 C11orf96 PGD TPI1 EID2 DHCR7 PDXK SLC25A41 CASP6 CTU1 RANGRF MRPL43 DDRGK1 POLD4 CSNK2B SERHL2 VPS72 COQ3 PLK1 GTF2B SAT1 SGF29 TSSC4 EIF6 DNAJA1 UBE2I DPP3 CNPPD1 EGFL7 ATP6V1B2 C2orf76 TIMM17A NLE1 NUDT22 FUOM TOMM40 BRMS1 PSMC3 C1orf35 PRMT1 GADD45A STK32C LOC730098 ANXA3 CDPF1 SH3BGR NDUFS2 CCDC106 NEU1 GSTZ1 AP1M1 NFKBIB STARD10 BCL2L12 ARHGEF39 IL27RA DPM1 C16orf95 GPS1 DOC2A SNX17 CLEC11A RTCB DGCR6 H2BC11 PMPCA OAT SLC38A5 PHB1 TRPV2 HSPA1A HSD17B8 EBP EVA1B SURF2 CFAP410 SRA1 ALDH4A1 RAC3 CITED1 AAMP TMEM218 POLR3GL APOBEC3B SLC39A4 BAG6 VPS51 PSMG3 ALDH1A1 ZNRD2 RFC4 CSTF2 CCT8 ZNF579 CLP1 TUBA1A VCP SPHK1 PPIF NHERF1 GMPR2 NELFE CDK4 GFER ERVK3-1 MAD2L1BP RABEPK SCYL1 SNAPC2 NSFL1C YIPF3 SMARCB1 ANXA5 AMHR2 UBALD2 KRABD1 CCDC85B NQO2 FN3KRP INPP5J CAPG IST1 MAGEA12 MED11 CCNB1 CETN3 PBK C1GALT1C1 ANKRD39 MUC1 SPAG7 ETFB JUNB DUT RNF25 SCAMP3 CYB5R3 MRPL32 TRMT10C MRPL55 COASY BCKDK DPH2 TP53I3 SDF4 UBXN1 RAB4B TCF15 TRPT1 ASRGL1 FKBP8 MRPS7 TMEM120A MANF PKN3 FASN FAM241B MAGEH1 RBM42 ZWINT SNF8 TMEM52 YDJC HLA-E TUBB4B MAGED2 PRAME MAGEB16 DCUN1D5 NT5M HES6 AIFM1 PTPA ATG101 CCNDBP1 GEMIN7 MRPL28 RHAG FLOT1 MRPL27 IFRD2 KLHDC3 PSMD7 CTNNBL1 ACADS NARF GIPC1 NXT1 TMEM208 NIFK NAT1 H2AC6 NECTIN2 DNAAF3 ILF2 TSR2 PSMD13 RAB20 POLR2C ARPC1B SIPA1 GALM KRT18 ZFAND2B GPRC5C YPEL3 EIF2S1 ERAL1 GPI NSMF NOMO1 USE1 HADHB PHB2 DOK2 IGFBP6 MED10 PUSL1 TCEAL9 ELP5 EMC9 SPI1 ATAD3A SRSF7 ACOT9 PSMD6 CFAP20 H2BC4 MRPL2 ATP5F1A RALY TPRA1 CDK2AP2 SELENBP1 CDC34 DBNL TEN1 PDHB AHCY NOS3 NTMT1 PRKAR1B MRPL24 DCAF13 MYL6B CD163L1 ITPKA NOP16 RILP DNAJB2 PAXX EEF1D BAX IFI35 FMR1NB OTUB1 FAH SUCLG1 CYC1 JMJD6 NUDT1 SLC52A2 CCDC51 CCDC88B RGS19 PTGES2 UNG TGM2 PTMS GOT1 PREB GSTM3 PCGF1 RFXANK RNASEH2A GMPPA SERTAD1 GSTK1 RPA2 PPP1R35 FGGY ZNF622 ARHGDIA PIN1 TMEM115 VCX3A CLN3 SDF2 BAK1 HOXB2 SLBP NCAPH2 IGFLR1 TERF2IP ZNF581 CCT5 ANTKMT HCFC1R1 AP1S1 UNC50 DNAJC4 CFD TUBB3 CHAC1 GFUS TMED9 CDC45 PSMF1 TRIM21 ANXA2 STUB1 DTNBP1 TRIP6 POP4 CDCA8 NAT14 TARBP2 SPDYC EXOSC8 CHLSN GNB2 CLEC2L MAPK3 LBHD1 MAD2L2 DYNC2I2 MATK PRXL2B PLEKHJ1 MRPS34 DOHH NDUFS3 YIPF2 PLCD1 CHRNB1 PLRG1 TSR3 KRT19 PQBP1 HSD3B7 SLC25A11 MRPL44 TMEM238 AP1B1 RING1 KLHDC8B SLC2A1 CRELD2 RNH1 ECI1 QARS1 PFDN6 RFNG UQCRC2 RUVBL1 TEX264 FAAP20 HDDC3 SPON2 BCAP31 BLOC1S4 R3HDM4 HMCES ARMC6 UBE2M MAGEA4 LRR1 PSMC4 PDRG1 AIP NT5DC2 GCAT NSUN5 ZNHIT2 COMMD4 RASSF1 CCT7 CCDC124 DRAP1 IGSF8 OSER1 RFPL4B MOSPD3 EMC10 PIMREG STYXL1 GET4 HNRNPH2 REXO2 LRPAP1 TCEAL4 RPUSD1 ITM2C DDOST PRPF19 SPOUT1 CZIB AAR2 PSMC5 NUBP2 CCDC107 H3-5 CIAPIN1 PCK2 RBM10 HAUS7 RANBP1 THAP7 AURKAIP1 HAX1 NIT2 SLC35B1 TMUB1 NFKBIA ARL16 ASNS NSDHL PNP VMA22 RBCK1 ATP5F1B PRSS8 SEC23B EPN1 RNF113A MAGEA8 KLF1 RUSC1 CDC123 TUBB2A XRCC6 ZNF428 WRAP73 TRNAU1AP CHMP1A NELFB GFI1B AUP1 POLR2H CCDC22 NUDT16L1 AQP3 HAUS4 DDX49 AIFM2 DNTTIP1 FAM24B NDUFAF1 MTCH1 ERP29 CD151 MLST8 SFXN4 SERPINC1 ISG20 COPE TIMM21 UTP6 PEX11G B9D1 TNNT1 GET3 HNRNPC MAF1 FAM47E PLAAT3 ACYP1 HES4 PNMT SELENOS PUF60 WDR77 NGDN NUCB1 MCRS1 MRPL16 AURKC UCK1 COMT MAGEA3 MRPL12 NCLN RPF1 USP5 GSS DNPEP PKM KATNB1 UQCC3 NHERF2 BMX C14orf119 G6PD MRPL46 GUK1 APMAP FSCN1 PDIA3 HPF1 HIRIP3 ADPRS HACL2 FTSJ1 CENPX RHEBL1 IMP3 CCT2 GRN MCM5 NDUFA13 CTSZ REX1BD MRPS28 CCDC28B UQCC4 GAR1 SLC39A3 ENO1 NOSIP NOP53 ESYT1 USF2 MTX1 LOXL3 GNAI2 VPS28 APEH GNB1L CDK5RAP1 UROD SHKBP1 RAB13 DNLZ INHBE CLIC1 STAR SSBP4 COMTD1 SNCG PYCR1 CFAP298-TCP10L ZMAT2 TUBA3C LRRC42 OXLD1 MVK KRT8 KHK LIMD2 SIGIRR IDH3B ALKBH3 HRAS CYB5D2 PSMD2 DUSP12 UBC BORCS6 TFB2M SERPINB6 MED27 G6PC3 JMJD8 WDR54 ARHGAP9 RNF126 TSFM SQSTM1 ID1 GTF3C5 SARS1 PMM1 TMED1 RRP9 GALK1 MEN1 MCAT IMPDH2 SERPINH1 FBXL15 FKBP2 CHMP5 GANAB RER1 SLC29A1 SDF2L1 ST6GALNAC4 H2BC26 PPP1R14B PLIN3 PHLDA2 TUBB6 GNG8 PHF19 ATAD3C BEX5 MOB2 SLX9 NFKBIE SHMT2 PMVK PES1 RFC2 MIPEP YARS2 CHID1 NT5C ECM1 FIBP MRPL35 RAD51 CDC37 MRPS9 SLC2A4RG CDKN1C MAGOH PLEKHA4 ZMYND19 FAM32A RPS19BP1 CARHSP1 BEX1 EOLA2 ALG14 TSEN54 FBXW5 ANXA1 SURF1 PPA2 NFKBIL1 GSTM4 POLD2 YJU2 PPCDC ALKBH2 GZMM HMBS PPP2CA SAP30 AKR1B1 MAEA NME7 EEF1A2 EIF4A3 POP5 FLII R3HCC1 RPUSD2 SART1 PAPSS1 SAC3D1 BCAT2 ITPA DSN1 IFI27L1 TBL3 NUDT17 ELOVL1 CCDC12 NDUFA9 SNRPD3 COPS7A THYN1 BEX2 SLC27A5 GDF15 PDHA1 SERPINF1 TMX2 NOC4L TRIM28 PAK1IP1 CHMP2A ACTL8 NUDC PKLR ANAPC15 AKR1A1 PSMD4 ACTL6A TRAPPC2L METRN U2AF1L4 REEP4 DDX41 CFAP95 MRPS26 SKIC8 IER3 SEC13 CWC15 ADRM1 DHRS2 ELOF1 RTN4IP1 EBNA1BP2 SGTA ATG4A FDFT1 THOC6 PSMD14 PPM1N PPP2R1A H2BC12L SLC25A39 EEF1AKMT1 IMP4 RASSF7 HES1 PCSK9 GHDC MAGEA1 WDR18 ACRBP EIF2B2 H3-3B TST SIRT2 BDH2 DDIT3 PGK1 CA11 TNNI3 PSMD3 SPNS1 LRWD1 TUFM MCM6 TESC TAGLN2 RBM3 STK16 EDF1 UBXN6 ACOT8 TAC3 ACTR1A MRM3 TSEN34 RPS6KB2 SPA17 FBXO6 ISY1 LYL1 FDXR AGPAT2 CTSL CATSPER1 CKB MAP2K1 NME4 MAP2K2 SLC37A4 CDIPT CNPY2 BABAM1 DNAJC18 TMEM187 PPP4C ING4
Column: 13059_2016_878_MOESM3_ESM.xlsx-clusters_txt-clus1

Genes (2071): FLT4 FBXL5 EIF2AK1 PMM2 RMND1 UBE2G2 GABBR2 BNIP2 MYO1G DDHD2 TCTN2 SPATS2L PAICS MTERF3 MR1 CYP3A43 ZW10 PNPT1 CYTH4 STK10 STX17 ADAMTS20 VSIG10L CD58 MFSD2B SLC38A2 TCP11L2 ACBD5 AFG2B NAP1L4 GALNT3 CAPS2 ZNF485 TIMM23B MAPDA JADE3 RANGAP1 PANK2 PALMD M6PR AHCYL1 CSE1L PALB2 MIER3 PGBD4 SSB COL11A2 MRPS31 EHF PRKD1 ZDHHC9 LAMA4 PTPN1 DDI2 RFX5 HNRNPLL ITFG1 ZNF593 KIFBP PSME3IP1 ZNF3 FAM9B CAPN11 CPSF7 SAMHD1 PRKDC GRTP1 EDC3 ACVR1 NARS2 TRIM24 PRKG2 DLGAP5 ANKRD31 HELQ USPL1 MFN2 POLD3 FGD4 SUZ12 SLC37A3 PPP3CC NRXN3 DNAJC7 MEIOSIN DNAH12 TBC1D22A CCT6A SEC61A1 NUDCD1 MAP3K20 PDXDC1 ZDHHC6 SEZ6L2 FGFR1 SMIM10L1 LARGE1 SEC23IP ANKRA2 ZNF200 NELFCD DYNC2LI1 CSNK1G1 CBR4 WTIP CDC40 AP1S3 ELF3 SLC25A14 ROPN1L TERF2 FCGR2A TRMT2B ATPAF2 PACSIN2 CDYL MKNK1 NEDD8-MDP1 PSMD1 ZNF264 SRSF1 VSTM5 TUFT1 XRCC4 TXNDC16 TMEM183A RAD51AP1 CRY1 MTMR12 KLF4 CEBPZ SLC27A2 EDRF1 FHIP2A ODR4 ZNF408 FASTKD3 ZNF223 FASTKD1 ANAPC5 ZNF268 UEVLD C19orf67 RELL1 HSD17B7 IGF2BP1 ZNF502 PDHX CFAP54 XPC NPM2 LURAP1L TRAP1 CASC3 ALKBH8 DDX21 GTF2E1 METTL25 USP45 TRIM29 HARS1 TRIM16 EFHC2 CFDP1 TBX3 DNAJC1 KRT15 PROSER1 MTFR2 PTPRA TIGAR UPRT SCYL3 BFSP1 FBXO28 CACNA2D2 ARHGAP18 SLC27A6 ING3 TAX1BP1 SACK1D TMEM62 AGGF1 PIGK LARS2 LEKR1 ANP32A WDR3 TLK1 ATG4C SPATA24 CFAP47 CHD5 STARD4 ID2 ACLY NXPH4 LRRC63 ZNF561 VCX DNMT3B COL1A2 TBL2 ZNF230 ZNF608 PNPLA1 USP46 RUBCNL SLCO4A1 CPQ SMARCA2 IFT38 MCIDAS BRMS1L SDC2 SPDL1 DYRK4 NEK11 PLEKHA2 EXT2 CEACAM21 TECPR2 TMEM237 HHAT HSPA4L ACP6 H2BC13 LRP2 G3BP1 COL18A1 POM121 ZDHHC13 HSP90AB1 SCPEP1 BMP10 KATNA1 CFAP210 KLHDC10 TDRKH IFRD1 MAP7 FOXO1 MAP3K1 CDC7 SEPTIN6 CDC27 C5orf22 USP13 OTUD5 LSG1 REDIC1 TARS1 MICB DCAF6 YTHDF2 HDHD2 TUBD1 PRKACB PRUNE2 ANAPC1 OSBPL6 WASHC5 WDFY4 SNAI1 G3BP2 MGAT4A SCML2 UBXN8 ZYX ZFAND4 FOCAD DMKN STX7 CERT1 TP63 SHISA4 ZYG11B TXLNG NSUN3 ATG9A LARP7 SCMH1 PMEL PDIA4 CROT ZFAT EXD2 DNAH10 MARCHF5 DNM1L RSPH4A RBM4 URI1 DDX24 CLINT1 NUP42 ANGPTL6 GABPB2 RBM11 NLGN3 CRNKL1 ITGA3 NUP214 IREB2 ATP6V1A STAMBP NEK3 TNNT3 MERTK TCTN3 RBSN TTC9C CLCC1 ESRP1 KRR1 RBBP8 MCM3 MORC1 MTIF2 MBNL2 ICE2 SCLT1 MCCC1 PPP5C FAIM BLZF1 ZNF438 ATL2 C16orf46 CLYBL CLEC20A MAGEB10 DPYS LRRC40 DDX10 EIF2B3 CDON SSBP2 PARP9 RIOK3 PDGFRB BBS7 ZNF133 TMEM232 SEL1L EZH2 SLC4A8 CHEK1 KIF4B MMUT STX8 CCDC59 MBOAT2 DPYSL4 HMGB2 NUP205 LIN9 PIEZO2 MTDH CARD18 ZCWPW2 WEE1 KLHDC1 DRC8 SLC30A8 DDX50 RSBN1L OSBP2 PPIL4 CFAP263 IPO11 COG3 BRSK2 ZNF804A LGALS4 PABPC4 TUBB4A DPY19L1 FBXO32 TCP11L1 GUF1 ZSCAN23 CEP57 FAM120A PUS10 RAB3IP RNF214 MS4A2 SH3KBP1 TEKT5 WDR4 GPAT2 PTGR2 CCPG1 TOR1AIP1 FAM177A1 VPS4B MAPKAPK5 ZC4H2 ABCA6 USP42 GEMIN8 COP1 MUC12 ORC4 TTI2 UFL1 COQ7 RBBP5 MTF2 WDFY1 GPHN NUP54 ROBO2 ANKRD45 CAMKMT CEPT1 H1-3 SLC9B2 ADK FAM234A DPYD WDR70 CCDC178 ZNF662 LRRC37A3 SNRNP200 HSP90AA1 MAP10 PLB1 GLB1 C1orf162 CHD8 SMU1 CPS1 C10orf88 WDR47 SRP54 CD300C SNRNP40 CHRNA5 STK31 CUL4A DFFB GTPBP4 PPP3CA AIG1 DARS2 NDC80 GRM8 TP53TG3D PARN ARHGAP8 ELF2 MDGA2 GTF2IRD1 TOX4 TRMT1L CBFA2T2 EXOC2 FBXL17 CLEC2B SOX5 OBI1 IFT74 CHD1L NFIX NDE1 CLCNKB NPTN BORCS5 COPB1 CUZD1 ZNF684 AGFG2 ATF6 BAIAP2L1 CCDC152 SMARCA4 OVGP1 UBASH3A CCNF SEPTIN4 METTL14 RHBDF2 DDX3X ETFDH AGMO SLC9A1 C5 CRYZL1 SAMD9L C1QTNF5 H3C12 PTPRJ IFT70A DENND5B PTCHD1 HIVEP3 TDG SGK3 ANKRD27 LCLAT1 XPNPEP1 STAP2 ZFYVE1 GTF2F1 SLC25A13 MLH1 KPNA4 EXO1 AASDH WDR45B ABHD5 DEPDC7 MBD5 SMIM24 GPR137 DNAH14 ABCB7 ATP2C1 MED19 SLC26A4 PSTPIP2 SMAD4 POLR3G KLF7 PTPRH RPGRIP1 HSF2 FIG4 NUCLEOLIN ASTN1 WBP11 CXorf38 PKNOX1 RAP1B FCRLB GTF2H2 FAM194C UPP1 TRAFD1 PABPC4L XRCC5 TRO ACTR3B SIGLEC12 KLHL41 LCN2 STAG2 SUV39H2 RARS2 LPCAT2 CDK15 RBM48 TDRD7 BEGAIN TMEM41B XPA PARP15 INTS9 SDE2 RSPH6A TFDP2 RAVER1 GDPD4 ZNF774 PRIM2 ACOX1 PIK3C3 CR2 CARS1 MPI FCGR2B ACER3 FAM114A2 SF3B3 COX10 RAD1 PYGM PSMC1 VPS36 HPS3 NUF2 MAP4 PTPRF CCDC34 SORBS3 FBXO3 SERPINI1 HMGCR ZC3H8 PHACTR2 AP3B1 WWP2 MPP1 PDPR CACNA1F FAM161A FAM117B COL28A1 MARK4 ZNG1B PPP1R1C H3C13 NBR1 SKAP2 CADM2 ZNF583 NECAP1 APPBP2 PDCD4 NEK4 STX18 NAA35 ZNF394 RYR2 STXBP3 TMEM150B IFI27 CCDC43 MYB ST7 PTER VPS45 UPF3B F11R C5orf24 ACSM2B VEZT NUP133 SLC23A2 EAF2 FAHD2B TENT2 CDADC1 TTF1 RASGEF1B INTS13 FOXD4 C3AR1 FBXL18 ZNF846 EFCAB6 TMEM38A LMAN2L USP14 C9orf72 SIX1 SLC41A2 C1orf52 MTERF1 HSPBAP1 HEMGN GALNT6 APOBEC3G ARMC12 TPM3 CLPB GNL2 GDAP1L1 FOXP1 TMA16 CHMP4A FPGT CCDC134 TMEM63B SLC35B3 RGPD1 DBF4 EXOSC9 POC5 SHOC2 ST7L ST6GALNAC1 FASTKD2 DNAJC21 MX2 UBXN7 SPRTN GABPB1 FBXL4 OXR1 PLOD1 ZNF624 FAF1 MAP4K2 SEPTIN2 DHTKD1 NDUFAF7 SGK1 GLOD4 GNL3L ELP3 NPAS2 MEMO1 TDP1 C12orf60 TRIM4 ZNF77 RGPD2 MORF4L2 ZNF81 MIA2 FRG1 TEX11 PTPN21 SLC43A3 CD101 C4A SEC62 PTCD2 KALRN SETDB2 FNDC7 SUGT1 MTO1 PYROXD1 ARID5B KIT HROB TRIM36 SLC25A12 CLGN CTLA4 ZNF566 CDKL4 HBEGF ARL14EP P2RX7 NUP210 DHRS9 CWF19L1 ZNF212 BIVM TIMELESS PFKFB1 POLE2 PUM3 INPP5D PCK1 SRSF6 NT5C2 SAMD4B ORC3 SRSF3 GPR19 RBBP6 STIP1 MYBPHL ZCWPW1 TRAPPC8 RCOR1 MYOM1 LONRF3 PPP2R2D MAP7D3 ANKRD46 COMMD10 FBXO9 LRRC14 TYW1 SLC18B1 MID1 ADGRL3 SLC35A3 LYPLAL1 TSNAX CDC25C POTEI CD3G TRHDE PWP1 ADAM18 PTPRS NTAQ1 BTD SPINK5 NUP155 CHST11 ATF7IP2 GTPBP10 ADCK1 OSGEPL1 GULP1 GTF2H1 OMA1 DISP1 SF3A3 SREK1IP1 TRIT1 PAFAH1B1 DYM ECD PACRGL HDGFL1 SMARCA1 SEC24B HLA-DPB1 RNF4 AREL1 P4HA1 FANCL PLCH1 ZNF669 TEAD2 GOLGA6L4 SUPT16H METAP1D NDUFS1 TRA2A PDAP1 EIF5 PRDM1 RIGI ZNG1A NHLH1 MSL3 MME GABRA3 EFTUD2 RASSF6 LPXN GTF2H3 XPO6 DEPDC1 CXorf65 NR3C2 EZR NEO1 RPS6KB1 SNIP1 RIT1 RFT1 MISO1 CCNG2 TTC7B PDE4DIP PFKFB4 USP28 RNF144A P2RX5 ZC3H14 ODF2 RIC3 SERGEF RPF2 EFR3A CCNE2 ORMDL1 KHDRBS3 SKIDA1 ALS2CL IDH1 CCDC169 CEP41 NUDT9 NUBPL RECQL GPALPP1 DHX40 NIPSNAP3B MTX3 CALR TRAPPC12 NSMCE2 NOP14 ZC3H13 CRBN ELP2 XPR1 SNAPC1 NPDC1 LDAH RDX FAS STEAP1 SPAG5 ABCB1 CDC37L1 PHTF1 SEC63 NBN CASQ1 ST6GALNAC3 LMBRD1 SEC23A EFCAB14 RELN UBE2Q2 DRC12 DNAAF5 RSL1D1 TSNAXIP1 HMGN5 DTNB GPHRB ATAD1 OXNAD1 ENTPD8 LIPG MPHOSPH10 SENP1 SLC5A2 NUB1 YES1 GAL3ST4 HNRNPDL ARHGEF9 STEAP1B DNAJC2 RPAP3 GMCL2 OXA1L DROSHA ANXA7 NOMO3 PSMC3IP GLYAT IWS1 FEZ2 BCAS1 ZNF845 FRMD4B LTBP1 MCM4 NSF UTP14A SCO1 CCDC91 ACSL1 FOXF2 CCDC80 ZNF620 ARHGEF18 HPS5 GIN1 ACO1 SH2D3C QRICH1 ARHGAP6 MFSD11 SEPTIN11 DDX31 NEMP1 SEC22A TSLIG3B ERC2 TSLIG3A DCUN1D2 NRGN ABCD3 SUCLA2 CECR2 NCF4 FBXO43 ARIH1 IRAK4 CALCOCO2 EEF1AKMT2 PARP1 SPMAP2L AMPD3 ZC3HC1 INTS7 ZNF483 DLL4 PALS2 AEBP2 SNX25 TSPAN18 ZNF619 SFXN1 LGALS3BP IFT56 ZNF823 CTR9 SNX4 RIMS2 BABAM2 HYDIN H2BC1 POGLUT2 GFM2 CEP76 CDIN1 PRPSAP2 XPOT NOP58 MYEF2 CEP57L1 PACSIN1 NOL11 TRAF6 MAPK7 LGR4 HSP90B1 ZNF419 MARCHF3 GLA ARRB2 SLC39A11 TSPYL4 XPO5 STK32A PRDM10 NFATC3 ZPR1 RTL1 AUH PNPLA8 OSBPL10 PRRC2C VPS37A TAF3 LRRC37B TTC8 HERC6 CD300A SRFBP1 SLC14A1 MLLT11 RFC3 CD72 RAP1GAP TRNP1 TMEM138 CDC73 ADPRHL1 CFAP45 MEI1 MACROH2A1 TFE3 ZNF28 RAD17 PRC1 CTSV REM2 ARMC2 DRP2 BMPR1A BRAP ARL4D XIAP NR6A1 MAPK14 BMAL2 METTL16 PRKCQ PLPP3 H2AC11 INPP5K CDK1 NRDC NAMPT GRIP1 MYBL1 PLA2G3 ZNF280C VLDLR HERPUD1 PINX1 ERI2 NBEA PDCD7 TOB1 POLR1B DPP9 PANX3 TSLIG1 DDX19A CR1 CWC22 CAST SCN2A SLC2A3 AK2 BCAP29 CYRIA NEK5 GALNT11 CSF2RB GNE SLC39A6 GCFC2 PUS7 SWSAP1 PLS1 TUBGCP4 GOLPH3L ADSS2 NEK9 MEF2A ANKRD7 SLFN13 TRIP4 DPF2 C14orf39 PACC1 SEC24C ZNF44 DNM3 TRIM67 FCGRT STT3A RASGRP3 ZNF25 TBC1D23 DMBX1 ETV1 DLD ZCCHC4 PRKCI PLSCR2 RRP15 PHKA1 GSAP INPP5A HACD2 ZNF79 ZNF563 UBA5 CCDC112 STOX1 BET1L TVP23B TRMT10A RP9 TTC39B H1-5 TRPM3 HUS1 MET NXF3 NCAPD2 SDAD1 RNF185 PITPNA HEXA TBC1D31 SESN3 MITD1 ABCF1 BRINP3 HCN2 SMPDL3A TTC4 ABCC1 ZNF256 PRIM1 PTBP1 CITED4 CACNA1A SAAL1 LARP1B AXDND1 MAPK8 ZNF222 ZNF548 PMS2 CD80 S1PR1 IRF2 MTM1 AMN1 ARL17A LOXL1 MARK2 TFCP2 TPM1 RBM23 VPS11 ZNF354A DYNC1I2 MNAT1 GEMIN5 CKAP2 IDH3A UBA3 ITGA10 ZSWIM4 ST8SIA4 PHAX SLC22A13 HNRNPK SLC22A1 CCNH ANAPC7 PAX6 STAT5B PAFAH2 PRKCD ELOVL6 MYLK2 CEP55 ARAP2 CES5A KLHL32 ACADSB SCYL2 CTNNB1 BYSL ABI2 EID2B HAUS8 GXYLT1 CASK PRMT9 TAF1B SLC37A1 TMTC4 KLRF1 H1-4 TRIM5 ZCCHC7 GOPC FYB1 ACTN2 DNAI7 ABHD3 DEPDC4 FOXD3 FGFBP3 MTMR14 PPP1R13B APLP1 C11orf52 HNRNPD TMEM144 FANK1 SNX14 UGT8 TARS2 DDX60 CNNM2 AGA TIAL1 NEDD1 UBQLN1 KRT73 MICU1 TIGD1 MECR TRIM37 VPS37D HMGB1 NFYB CPSF6 DDX1 SF3B2 PECR MARCHF7 POLR3C ABCA13 POLDIP3 HLA-C ZFP37 RAB5B SCRN3 NAT10 SMG8 PON2 BAIAP2L2 TTC32 MLKL SIRT1 STAT3 PTPRM PJA2 SLC2A4 DENND6A TBXA2R SRGAP2C CCDC116 PHYHIP NDUFAF5 EIF2S3B DCT POLR1F PPP2R2A PRPSAP1 COPG1 ZNF726 MAK16 ZNF461 TFB1M CATSPERB TTC27 DPF1 MPHOSPH6 NCOA5 ART3 GBP2 RFX1 TC2N CATSPERE PAK4 ADAM9 PRPF8 RBPJ RAPGEF4 CNEP1R1 EFHC1 HSDL1 SRPK2 MCM10 TXNDC2 SERAC1 NUP58 KIF20A MYD88 GOLGB1 ABCF2 MACO1 GOLGA8S IFNAR2 LYAR PIK3R4 ECE1 INTS10 GAS2 HCK VPS33A SLC36A1 COG8 DCP2 KPNA1 LCN12 DMC1 GKAP1 AFG1L CPSF3 ZMYND11 CEP63 ITGBL1 CDC6 VMA12 TRPC3 FGFR1OP2 WDR43 CCZ1B ABCA10 CDK16 H2AC1 TNFRSF9 SPTLC2 RIPK3 RIOK2 LTV1 FYRD1 MFAP1 ERI1 ZNF764 ZNF585B RAB5A METAP2 FANCC SUGCT FSAF1 MCU ABCC3 FIP1L1 LRRK2 DEPP1 BUB3 CTPS1 HLA-B NUP35 PDE1A ZSCAN2 RCN3 RASA3 WAC UMPS ABHD18 DDX47 ANO6 GTF3C2 BCKDHB PRKAG2 ZNG1E PPHLN1 LAMB3 NPHS1 MTMR1 EPC2 TDRD5 TADA1 IQSEC2 AIMP1 KPNA2 E2F8 C6orf136 SYF2 SYT3 HDLBP RRH CCDC77 MAP3K8 DPH6 DNAJC25 KLHL28 RFWD3 RRM2 MOBP CCNO CSGALNACT1 H2BC18 KIFAP3 LIN54 BBS9 AP3D1 ZNF830 APPL1 MORC4 MELK KIN WDSUB1 ITGB1 PSMD12 ITIH4 SYNE2 TRIM13 TRAPPC6B KCNJ6 ORC6 UTP3 PAPOLG SLC25A45 AP3M1 BTG3 BSPRY PLCZ1 STX3 MINDY3 COLQ MYO5A MEIS1 MGME1 ARFGAP3 KYNU RARS1 KCNH8 FRK KRT72 HMCN1 TBCCD1 KLHL18 LUZP4 TAF4B CRIP2 NYAP2 SESTD1 CUL3 TXNRD3 IL1R1 UGGT1 EPB41L1 HGD KBTBD3 MAJIN ACTN1 CASP10 KLHL8 FBXO21 ZFP69B GPATCH11 PCBP3 CD40 EAPP REXO5 ZNF250 CCDC81 DENND1A DSCC1 TLR5 TMC3 KIF11 FAAH2 CDCA7 OSBPL9 DUSP1 ANGPT1 FERRY3 MED18 NSMCE4A TNS1 ETAA1 DNTTIP2 GPATCH4 ZNF350 EWSR1 TMC7 KPNA6 LAG3 WDR75 KCNN2 DCAKD ARHGAP28 BZW1 VSIG2 IMMP2L GPRC5B TRIM68 THRAP3 IQCB1 KATNAL1 VEZF1 PRPF38A PRMT3 TTK MOCOS TMEM87A PSMC6 WNK2 DET1 MARVELD2 RPEL1 H2BC15 SFXN2 HIBCH CCN1 NDRG1 AKR1C2 C17orf100 CTTNBP2NL HKDC1 TGFBR3 DAP3 ZNF844 MSH4 CERS1 SPATA6 AK7 ARPC4 IFIH1 NRCAM SLC17A7 SRPRA EYA3 ARL1 ZNF302 AKR1C1 ALDH1L1 EFCAB10 APTX SMARCC1 TLR6 CSTF1 OXCT1 WDR76 HMG20A ARF3 CXCL2 COL6A2 MTNAP1 CIRSR GMPS DCUN1D1 TINAGL1 HOOK1 ACSL3 MBIP TTC6 SGTB KLHL4 XPO7 SCN8A BPHL SSX2IP DELE1 FGL1 HACL1 HHIPL2 SLU7 MTPAP SAMSN1 MTA3 ANKRD33 LRRCC1 MYO15A DNAJC8 KRT79 UTP11 PTHLH VPS35 ZNF682 HSD17B4 TRMT6 SUPT7L KIF4A BTBD10 ATF7-NPFF SGO1 UCP2 MBD4 CCZ1 DNAJC6 NCBP1 SNUPN KLHL11 MTRES1 NKAP PDSS2 CD164L2 NCKAP1L COPB2 HSPA1B CLPX CCDC191 NUCKS1 KCNK2 C2 EPRS1 PRKCB TMEM139 CDC16 CSDE1 ZNF34 HBP1 VIPAS39 MICU3 IKZF3 MORC2 WDR5B NMT1 IFT57 CRABP2 CD96 PHF7 ELP1 ANKRD13C DRC7 IL32 ZNF396 SERINC2 ANKRD44 COBLL1 AP2B1 RBBP4 MANBA PCYT1A DPY19L4 SLC44A1 KIF5B LAP3 BLTP3B SLC36A4 AIFM3 TP53BP2 DDX27 PATL1 HDAC8 LASP1 DHODH DKC1 SLC38A9 CHEK2 ACVR1C NOXRED1 CFL2 ATP1A3 GRIA2 ILF3 CNOT1 PREX1 C2orf42 SCIN FARS2 MICU2 ARHGAP17 STX5 ADAM17 SYNE3 STAM FLNA STRBP IQCE TRDN CLIP4 TFPI MEIOB DLC1 IPO8 ATXN3 RABEP1 RNASEL PRIMPOL KRABD5 IMMT MBNL1 SLCO6A1 HEMK2 GTF2E2 SLC24A2 KLF6 INSIG2 FOSL1 ADAR NARS1 TCHP NELFA USP16 PREPL NUP88 SMOC2 TRAF1 ZNF385D HAUS6 SPTLC1 C1orf174 SSR1 ERCC5 TCEANC2 CDCA2 GFAP TMEM50B RND1 PRSS36 ERGIC2 FSTL4 KLHL5 SORT1 PDK1 ANKFN1 EIF2S3 IFT46 QRSL1 CDKL5 DIAPH1 MRPS5 HEATR3 F8 TBL1XR1 TGDS SPC25 MSANTD1 NMRK1 MNS1 DCAF17 CLDND1 UBA1 RO60 HIF1A XAGE3 CEP104 GK GPX1 IFNGR1 ZFP64 KDM1A ELMOD2 FRMD6 CFAP161 EED P4HB COPS7B CFAP43 SHLD2 TMTC3 SLC6A19 SFN PAF1 SPATS2 RBMX2 TRIM26 FSTL5 PPIL3 ZNF738 SPOCD1 SULT1A4 ZMAT1 SPEF2 INPP5F SHQ1 PRDM11 MED6 HBS1L KHDC1 ALG10 VGF FAM114A1 AK9 PRELID2 HNRNPM NPLOC4 CIMAP1D TTC23 NPIPB15 CDC42EP2 TM9SF3 SNW1 TMEM68 SAXO2 MOB3A RSRC1 SLC9B1 CNOT3 RBM45 NMT2 SUPV3L1 ABCC9 PDIA5 SIK1 PPP3CB ERAP1 DYNC1I1 RNF20 TMEM116 TLN1 SSX3 RACGAP1 TEKT2 GATM KDM2B RNF8 GSPT1 POT1 EPC1 WDR49 QTMAN AKR1E2 TRAPPC13 GBA1 SEC14L1 H1-7 MOSMO ETV5 VRK1 ACBD3 H3C4 CHKA YAE1 TFIP11 GOLM2 ANKMY2 HIPK2 AIM2 CAPRIN1 PRSS1 CAVIN4 USP3 SNX27 CDH26 SHC1 PIWIL2 NOSTRIN ASCC1 UBOX5 PHF11 WBP2 PIK3R3 VWA5A CFAP221 TOP1MT NDUFAF6 CMYA5 ARMC9 SETDB1 DDX59 RNFT1 HEPH KIZ CENPK EIF3CL ZNF695 DCP1B MYNN RAP1GDS1 SNAPC3 NUDT12 NUP43 ABHD17C KCNQ5 ADM TIPIN MYPOP ZFR TJP2 GDA WASHC2A GTF3C1 SLC4A1AP ZNF512 CFAP20DC ADGRB2 TRPV3 RANBP3 STX2 MCEE TSLIG2 H2AC20 TAF1A ZNF226 ADGRE1 TBC1D20 CARD8 GANC LSM14A SEPTIN8 CREB3L2 RIOK1 GRID2 HNRNPR MAP7D1 SPATA7 MSH2 JKAMP TMEM184B HCLS1 ZNF267 FTO TOP2A TLN2 CASP2 DDX54 ZNF143 ZRSR2 BAG3 GPS2 LEMD3 INCENP NUSAP1 L2HGDH NFE2L2 HSF2BP CHAF1B IRAG2 LRRC36 EMC2 BMAL1 BBS4 SHCBP1 FRA10AC1 POLR3D DHX8 ZER1 CFAP299 DRC9 RNPS1 PRKCSH PFKP ZFP36L1 TMEM150A TEX14 RNF223 HMGB3 PHF6 SHMT1 MTUS1 ZNF543 GBE1 TOP2B ZC3HAV1 MRRF WDR12 SMARCAL1 PLPP7 TIE1 IQGAP1 HOXD8 NEIL3 SEMA3C ZNF410 ADD1 SMAD2 ATG13 ZNF562 RTF1 LMNTD1 PDCL2 RRM1 RXYLT1 AMBRA1 SCG5 RAB34 RMI1 HYCC1 LZTFL1 IFI16 TMEM102 SAMTOR TRA2B AOC3 NAE1 CIZ1 ACVRL1 IK RSPH3 LRRFIP2 CCDC148 CAAP1 DNAJB4 ZNF761 TPD52 FERMT2 SPATA22 PPM1L FOXN2 ZMYM5 WHAMM LETM2 SP1 THOC5 C14orf93 LEPR CARNMT1 PGGT1B CALCA CTNNA1 ZC3H15 OGDH SUN3 VIP SIPA1L2 UIMC1 DTL CXCL8 CALN1 TMEM156 WDR55 MYH9 SLIT2 PBDC1 ICA1 SPART ACTR8 ADAM32 PRKD2 SYT1 TMCO4 PHF14 PARD3 ZNF280A NOL10 ZNF280D FAM204A GAD1 PICALM ZNF334 CDC5L LCP1 TNFRSF10C ZP1 PCCA CAMKV SUMF1 ELP4 ZBTB49 BBS5 CCDC102B TLR1 UTP18 CUL4B SLC17A5 CFHR3 BTN3A2 FAM76A NUP98 TNC RPE RPGRIP1L PTPRN COG2 ZNF879 WBP4 PSPC1 MUC6 UBE2E2 NEFH BBS2
Column: 13059_2016_878_MOESM3_ESM.xlsx-clusters_txt-clus2

Genes (1421): SLC4A7 ETNK1 METTL15 ARID2 SKIL HMMR RTTN THUMPD2 RBM39 SEC61A2 LDLR KIF15 SOX6 RFC1 FBXO11 OPA1 RNGTT ADGRB3 SMYD4 GOLGA3 KIF18A SACM1L TTBK2 CCDC62 ALS2 MEF2C PLK4 STXBP5 CLCN5 CAPRIN2 ZNF507 PARPBP STAU2 HECTD1 IQCH CPAP AKAP6 PCM1 CLDN5 CAMSAP2 STK3 LIFR ABCA8 LRBA FOXJ3 MKI67 DYNC1LI2 DCAF1 INPP5B KAT6B ENTPD4 ADD3 ATF2 CEP97 CARF CCNT2 BCAS3 INTU ATP2B1 POP1 LRP12 APBB2 WDPCP PBRM1 C2CD5 PMS1 UTP25 ARHGAP5 GVQW3 NCAPD3 SLC38A6 ATP11B RUFY1 MSH3 MTR CHM CLCN6 SWT1 RIF1 ZEB2 SMARCA5 KAT6A FSBP SLTM TCF12 MON2 CLIP1 KDM4C CLK4 MRE11 ZNF649 CEP135 USP25 ENPP3 KAT2B TBC1D5 FRYL SP100 SP140L NR2C2 NBAS BARD1 VMP1 SCAI INVS SMC2 CFAP69 RC3H2 SPTA1 DPP8 TRANK1 MIPOL1 PPIP5K2 MAP4K5 ARFGEF2 SNX13 ATXN2 CDC14A CBLB BPTF WDR33 TP53BP1 SCFD1 TXK ARRDC3 SUPT20H LIG3 KMT2E ZNF441 CENPE TRIM38 SHPRH TENT4A CUL5 KAT7 STK17B PNISR BCLAF3 RNF17 PACS1 COL4A5 WDFY3 ESCO1 VPS53 ZKSCAN8 ATAD5 ZMYM2 RBM12B ZNF518A HACE1 GCC2 ATP8B4 INTS4 ANKRD36B XRN1 RINT1 TEC CCDC186 H1-6 ANKHD1 KDM2A VPS13A ERBIN SMAD5 LMO7 TANC2 MYCBP2 CCNT1 MORC3 KIAA0753 ITPR1 B3GALNT2 SPAG9 DIS3L2 BTBD9 FAR1 APLF WDR11 FLVCR1 ZDHHC17 BRIP1 KNL1 ATP6V0A1 SMG1 ACSL4 FYCO1 HMBOX1 GOLGA1 SYT10 RNF19A FUBP1 CDK12 HLCS GSTCD ANAPC4 TRRAP NOL8 CCDC171 TRIP12 TNNI3K ZNF521 GARNL3 ICA1L KIAA0319L BLTP1 SLC37A2 AGAP1 AHCYL2 ZNF432 HIPK3 GOLGA4 MAP3K2 IFT81 AHI1 CHD6 ITGAV RICTOR FBN1 OTUD3 RELCH UTP15 TTC12 SECISBP2L MPHOSPH9 SUSD1 DDHD1 XRRA1 KDM7A WDR48 HMGXB4 TAOK3 NCAM2 VPS39 ZBED6 LRRFIP1 UBR3 ZNF100 FNBP4 CPNE8 EPS15 CEP70 PANK3 HEATR1 ANKRD36 PTCH1 ANKRD17 PTBP2 GAB1 FLNB PARD3B TAOK1 ZNF529 CCDC18 PJVK EGF ZNF800 CCDC180 ZCCHC8 ZRANB2 BUB1 YEATS2 TMEM260 TIA1 USP31 PPFIBP1 BRAF MICAL2 MYH15 SCFD2 NOC3L CASP8AP2 CAND1 NPEPPS FAM133B PRPF40A MTRR FAM184A EHBP1 CYLD SLMAP MYO16 MYO9A LUZP1 ANKRD26 SGO2 EPB41L5 CEP83 CUBN PTCD3 MAP3K4 FAN1 SRSF11 RNF216 LONP2 KIF24 CNOT10 PIAS2 RALGAPB GON4L OTUD4 ZNF354B SYTL2 DNAJB14 ARHGEF10 KDM3B ABCA5 CAPN7 ANLN PDE8A NCKAP1 HNRNPU ZNF84 SUPT6H TBCK FER USP37 PHC3 DCUN1D4 IGF2R CR1L R3HDM2 RAPGEF2 SDCCAG8 UBA6 DGKE ATP6V0A2 PLD1 WWP1 CEP95 VCPKMT ATXN3L RAD21L1 SMC3 KLHL24 CCDC144A RIC1 ARL13B SRBD1 PGAP1 HEATR5B DIAPH3 ATP2B4 PRPF18 RAD50 EOGT ZNF207 KLHL20 RBAK BCLAF1 HTT ZFYVE26 DHX57 JAK1 CEP44 ZNF736 KIAA1328 DMXL2 NCOA3 CABIN1 NABP1 WDR44 GIT2 DIDO1 SENP6 EML4 WDR19 ELMO1 ZFYVE9 RERE KIAA1586 KDM3A PGM3 NEDD4 RC3H1 WDR27 PPIG NCOA2 R3HCC1L EFL1 PAXBP1 DSG2 CLHC1 ERCC4 TRMT13 RMDN2 EFCAB13 CCDC136 USP48 FAM193A MAP1B RBM27 ITSN1 DYNC1H1 SLCO1A2 ASCC3 ICE1 TTC14 SLC12A2 SMC5 STK4 CEP128 MPDZ SFPQ CTSK ACAD11 WDR36 CPEB1 GCNA SPIDR TANGO6 SPECC1 SFSWAP TAF1 CREB1 NUP62CL ERCC6 SCAF8 MARF1 ANK3 NPAT TMOD2 CD2AP MDM4 ARHGAP12 ERAP2 POLN R3HDM1 URB1 CCNL1 LCORL NSMAF USP9X GBF1 PKN2 DGKH DNAJC16 RBL1 BOD1L1 C1QTNF3 SRSF4 BAZ1A BTRC NUP107 PTK2 MAGEB17 FANCB NSD3 THOC1 INO80 JMJD1C GORAB ITPR2 RAD54L2 NLRP2 ZNF711 SRXN1 TRDMT1 ATF7IP SYCP2L RPAP2 USP4 MLXIP AP4E1 GAPVD1 VWA8 TSC1 RAB3GAP1 ASAP1 DENND4A SEMA3A MGA DMD FLACC1 ASH1L ZBTB43 OGT DMXL1 GDAP2 KIF20B CEMIP2 RALGPS1 CCDC150 ANKIB1 DEUP1 IL16 POLR1A KIF1B DNAH8 KIF13A ITCH PPFIA1 DHX15 GALNT5 RXFP4 WDHD1 ZGRF1 C5orf34 ITPR3 HP1BP3 PPP1R12A NDEL1 LRCH1 NBPF1 LENG8 RAD18 ARHGEF12 MYO6 NHLRC2 SMARCAD1 PRR14L EXOC4 COL21A1 KIF14 MTRF1 SMURF1 FANCM ZBTB41 FNDC3B PPWD1 EIF3A KIAA0232 POU2F1 PLEKHA5 MDN1 RNF213 ELK4 SNX29 SOS1 HFM1 NOM1 ALDH1L2 L3HYPDH DNMBP LTN1 STXBP4 PHF3 TGS1 TRIM33 RBL2 GALK2 DIS3L PIAS1 EEA1 CTDSPL2 DOCK2 NSD1 SLC30A7 CDK5RAP2 IL12RB2 MIA3 CEP170 USP8 UBR4 ZNF106 MTBP MMS22L TAF4 EXOC6B ROCK1 TTF2 OFD1 CD69 WDR26 RAPGEF6 U2SURP UBR1 PIKFYVE FIRRM ZZEF1 BRD4 ATG7 ARHGAP42 ZNF888 ZRANB3 NVL IGF2BP2 HELZ TANK CSPP1 GNRH1 INPP4A ADAMTS6 CATSPER2 ALPK1 FKBP15 AGO3 THSD4 TEX15 AOPEP SYCP2 NEK1 ZNF776 SLC2A13 MED23 PUM2 SF1 ASXL2 SLC22A15 MTF1 VPS13C NUP188 RALGAPA2 NAA16 SRSF10 SLF2 CYP3A5 CCDC146 KNTC1 IL6ST THOC2 PDCD6IP LARP4 DIP2B KIF27 HECTD4 PDE3B FGD6 TAF2 STIL NCAPG SETX YTHDC1 UBR2 BAZ2A ANKAR FNDC3A PNN LRP8 SMG7 PHF20L1 CFAP58 FCHSD2 JMY SLC25A36 TBCEL POLQ CEP78 PRKAA1 DIS3 FBXW7 SAGE1 SUCO PER2 PCNX1 ZSWIM6 ERC1 ATRX MTREX CLASP2 ESCO2 POTEF AGTPBP1 E2F7 PDF ROCK2 G2E3 HELB COG5 DICER1 MYO3B RBM25 PHF21A GEN1 ZAR1 VPS8 CDKAL1 BCL6 COG6 KIF16B YTHDC2 MIDEAS AAK1 TSPYL6 IMPG2 ASPH LRCH3 GPHRA BRCA2 YLPM1 FNIP1 BAZ2B CEP85L TLK2 RPS6KC1 THADA BRWD1 CCDC66 RAB3GAP2 USP47 GPR135 KRIT1 ZMYM1 SLC39A10 THAP6 ORC2 MECOM NFX1 EVC2 CD46 DEPDC5 PRPF38B VPS41 ARHGAP15 INTS2 MINDY2 ARMC8 SF3B1 DNAJC27 ZC3H6 BACH1 SPECC1L KPNA5 GPCPD1 ZDHHC21 KTN1 FKBP14 HEATR5A TACC1 ATP7A MCM9 TRAPPC11 DCAF5 LPIN1 CLTC RALGAPA1 CFH TTC21B NEB SRRM1 SORBS1 ATAD2 SPG11 SOS2 ARMC3 MAT2A KLHL3 IBTK USP40 DPY19L3 EIF4G3 SLC6A6 NSUN6 PUS7L PEAK1 NFIB TAPT1 SETD2 NFKBIZ BTAF1 ZMYND8 CDK13 CNTRL CIT UGGT2 EPG5 ESF1 GTF3C3 LINS1 FBXO38 UBN2 ZNF136 CHD1 BDP1 PIGN KIAA0586 DYNC2I1 ZNF785 UTRN RNF111 USP49 DOCK10 KMT2C ITSN2 USP32 TUBGCP3 PHLPP2 ANKLE2 TMEM39A CELF1 MSANTD2 OGA CEP290 ZNF347 DOP1A PCDHGA4 REV3L EXOC6 LYST DNAJC10 LRGUK CCDC93 ZKSCAN1 SUGP2 SHTN1 MTMR9 RUBCN SBNO1 MED13L SND1 ALG13 RSRC2 VTI1A SMC4 ADAM22 PRKCA EZH1 MSR1 ZNF236 PAN3 HELLS ZFYVE16 DOCK11 NAA25 TAF1D USP34 BCO2 EGLN2 SLC12A6 LCP2 ARHGAP26 RBM19 PTH2R KATNIP SLFN14 C2CD3 VPS13D CWF19L2 STAG1 PRKN ASPM RABGGTB PPP1R21 DDR2 FAM91A1 RBM15 SPTY2D1 DNAJC13 PTPRC NHLRC3 S100PBP TMEM161B SPAG17 SPIRE1 ZNF765 TPH1 MYH10 POLR3B MAP3K5 RPGR DDX17 RAB11FIP1 SMARCC2 RNMT ERO1B EDEM3 AP4B1 TRPM7 BMS1 BRCA1 SMC6 POLI KIF5A AQR NCOR1 ECPAS NCOA7 DENND1B BRWD3 RUFY2 TTC3 WDR7 ZNF160 YTHDF3 CDC42BPA AGO2 ZNF700 FCHO2 EP400 ETV6 ELAPOR2 TTC28 TUT4 CCDC138 ANKRD18B FHAD1 LRP6 PHKB TMF1 NIPBL VEPH1 ATXN7 SORCS1 TTC13 NR2C1 RBM33 TARS3 CENPI ODF2L DZIP3 ZUP1 SS18 TMX3 NEMF ZXDC ZNFX1 ATP13A3 OSBPL3 ZBTB40 NCAPG2 SCAF4 CKAP2L SCN9A KIF13B HIVEP1 RIMKLB TOGARAM1 PFKFB2 CCDC7 CENPC NFAT5 TUT7 PIK3CA C6orf163 ZFPM2 APAF1 MED14 MED17 DLG2 RCOR3 SBF2 PLEKHM3 VPS50 SLC44A5 TBC1D19 MRTFB POLR2B MAN2A1 BTBD8 CNOT4 SCG2 CACUL1 ZNF782 HYCC2 PHIP PPP6R3 MOV10L1 CEP43 USP54 RASA2 RPS6KA5 SECISBP2 MTMR3 EIF5B UBXN4 RFX3 FLNC DDX18 SIPA1L1 RANBP2 CD226 NPC1 ZNF442 WDFY2 TENM1 LMBRD2 NFXL1 IARS1 DNHD1 PARP14 FAM13A DIP2A SAXO6 DCHS2 RBM20 NCOR2 POLA1 TBK1 AFF1 MIER1 ZNF510 TCERG1 MARK3 USP33 QRICH2 HOOK3 LARS1 ATG2B DST ABL2 PIBF1 LONRF2 ATM PCMTD1 FBXL13 TNRC6A SMCHD1 ZBTB11 DNAAF9 IFT88 INTS8 WASHC4 SIK3 BIRC6 FAM13B DAPK1 CEP192 PTPN4 ZC3H7A ATR TTLL5 RUFY3 STRN NSD2 EIF2AK3 ANKFY1 CFAP70 MCM8 ZC3H12C CKAP5 KMT2A MFSD8 ZNF148 AP1G1 SLK HPDL NUP160 TNIK ZNF484 IDE PRP4K USP15 FRS2 EIF3C VPS13B BLTP2 RABGAP1L GLS ANGEL2 SRPK1 ARK2N SLC11A2 LUC7L2 NELL2 UBAP2L MLH3 PKD2 IQUB LUC7L3 ZNF37A ANKRD62 RPRD2 NFIA RBM41 UBE3C ECT2 SENP7 PPP1R12B RASA1 UBR5 RAPGEF5 NBEAL1 KCNH5 MTMR8 ZNF420 TRAF5 ACAP2 POGZ ARHGEF7 CFLAR GLMN AGO1 ADAM10 CASD1 PDS5A TMEM131 ZBED5 ACACB ZNF195 HERC1 SLC10A7 LRRC39 TMLHE CSMD1 PLCB1 PLEKHH2 ZNF215 SRGAP2B ZNF19 DHX36 ZMYM6 ZMYM4 TEAD1 CEP295 GRHL1 IVD MAP4K3 NAA15 L3MBTL3 UBE3B PRPF39 TASP1 ANKRD36C PHLPP1 ZNF808 AGL NAB1 ESR2 NCBP3 DAAM1 ZNF460 PUM1 TICRR AKAP10 IVNS1ABP BMP2K TTLL7 TPP2 DDX42 EP300 CUX1 WWC2 ZNF678 DOCK4 KIDINS220 MACC1 LRRC69 MXD1 GALNT7 RAD51B REL TTI1 MKLN1 MDC1 CRYGS AFDN MICAL3 ZNF292 MIGA1 FSD1L RSF1 SMC1A FAM135A CEP152 CCDC14 ZNF841 TBC1D2B QSER1 CEP350 ZNF445 CLOCK TMEM131L ANKRD28 AKAP11 HUWE1 DDX46 ZNF300 NAPEPLD WWOX SELENOI BLM IQGAP2 MIS18BP1 ERMARD LRIG2 NKTR EXOSC10 TFRC SEC31A TARBP1 CCAR1 INAFM2 DOCK7 AHCTF1 WDR35 ERCC6L2 COG7 DBT CLASP1 MASTL AFF4 MCF2L2 NF1 UPF2 CNR1 WASHC2C MFN1 DAB2 TRNT1 XYLB RAD54B TNRC6B CCDC174 CEP120 ATE1 GSE1 MCPH1 MTMR4 BCR EPB41 DHX29 POLR3A EFCAB7 ZNF577 XPO1 TPR HECW2 TRPC1 TEX10 UTP20 INTS6L POTEE CEP162 RPTOR SAFB AFG2A KCNT2 ATP9B KIF3A TOM1L2 TUBE1 CCSER2 REV1 RHOBTB3 CFAP44 ARHGAP21 GPATCH2L MBTD1 ZNF397 ZNF326 NPHP3 RBM5 PHF20 QRFP GPATCH1 ZBTB20 RNPC3 WRN EPB41L2 SEPSECS SLC25A16 SREK1 CLEC2D PHTF2 POGLUT1 SKIC3 HLTF ANK1 UHRF2 TRPS1 PLCB4 BRD10 DYNC2H1 FNBP1L OSBPL8 TET1 CPED1 LMBR1 DNA2 MYSM1 MACF1 CDC42BPB TRIO ZNF407 XPO4 TJP1 TMEM117 ZFC3H1 BIVM-ERCC5 TTC17 EXOC1 TBC1D32 GK5 PARP4 RIC8B SASS6 MYO1D KDM5A PIK3R1 NCOA1 ASAP2 MAGI1 GIGYF2 AKAP9 STAM2 TNKS KHDC4 ARID4B CHIC1 FANCD2 SNX16 NEBL HERC4 TOP1 CENPF IFT80 KDM6A OCRL ANKRD12 MAST4 NUP153 INO80D PIK3C2A TRIM23 POLK ARFGEF1 TMEM67 EMSY CIP2A DENND4C RABGAP1 CHD9 ABCC4 SLF1 ZNF451 MUC19 HECTD2 N4BP2 CCDC15 HDAC4 ARB2A DLG1 MAP1LC3B2 CHD3 TRAPPC9 SPICE1 MED13 ZNF10 TSEN2 DMTF1 APPL2 CHD2 ADAMTS3 RB1CC1 TOPBP1 ZNF550 MTMR10 ZNF449 KDM5B TBC1D15 KIF23 PDS5B ZNF780B CASP8 CCDC88A PPARGC1B COL6A5 FKTN VWDE TRIP11 CCNK ATP11A DDX60L PEX1 KIF21A HJURP ADGRV1 HCFC2 ULK4 RBM26 ARID4A RPRD1A CNOT2 EVC ALMS1 OTUD6B ATP7B STRN3 CREBZF ZNF865 ARHGAP24 ATAD2B PIK3CB APC CCDC82 ZNF638 FRRS1 KANSL1 TRAPPC10 USP53 CDH12 NUFIP2 EVI5 CLSPN ATG16L1 FMR1 MPHOSPH8 NLRP14 LATS1 CCDC68 FAM76B BAZ1B ZNF248 DCBLD2 BBX DHX9 UVRAG SCAF11 PTPRB FANCI SPOPL PTAR1 PPP4R1 SYNJ1 CREBRF MTOR TNRC6C ABHD2 FAM227A JAK2 INTS6 TDRD3 SETD5 ZNF253 SCAPER HEATR6 USP24 DCAF8 CDK17 LMLN SPTAN1 MARCHF6
Column: 13059_2016_878_MOESM3_ESM.xlsx-clusters_txt-clus3

Paper: PMC4756407 (part 1 of 3)
